Source: Rummagene, which extracts columns of genes from supplementary tables. Genes are given as human symbols even where the study used another organism, and not in the table's order.

Genes (21): ABL1, APC, BLM, BRCA1, BUB1, CDKN2A, DAPK1, ETV6, FANCA, FLI1, JUNB, KMT2C, MAD2L1, MAP3K8, MNAT1, MYB, NBN, NKTR, RALA, REST, TSC1
Column: srep00245.nxml--Gene_Abbr
Caption: information about the tumor suppressor genes and proto-oncogenes containing non-synonymous RDDs is shown in **Table 1**  Non-synonymous RNA-DNA differences in tumor suppressor genes and proto-oncogenes a,bENSG00000134982ENSG00000197299ENSG00000012048ENSG00000169679ENSG00000170312ENSG00000147889ENSG00000196730ENSG00000187741ENSG00000164109ENSG00000055609ENSG00000020426ENSG00000104320ENSG00000114857ENSG00000084093ENSG00000165699ENSG00000097007ENSG00000139083ENSG00000151702ENSG00000171223ENSG00000107968ENSG00000118513ENSG00000006451

Genes (22): ABL1, APC, BLM, BRCA1, BUB1, CDK1, CDKN2A, DAPK1, ETV6, FANCA, FLI1, JUNB, KMT2C, MAD2L1, MAP3K8, MNAT1, MYB, NBN, NKTR, RALA, REST, TSC1
Column: srep00245.nxml--Ensembl_ID

Paper: PMC3270091
